Paper: PMC12286409 (part 2 of 4)
Source: Rummagene, which extracts columns of genes from supplementary tables. Genes are given as human symbols even where the study used another organism, and not in the table's order.

Column: pbio.3002958.s011.xlsx-MoreAbInMockThanInInfenza-Gene_name
Genes (2375): AAAS, AAK1, ABCC1, ABCC2, ABCC3, ABCC4, ABCD3, ABCE1, ABCF2, ABCF3, ABHD14B, ABHD16A, ABHD2, ABI1, ABLIM1, ABRAXAS2, ABTB3, ACACA, ACACB, ACAP1, ACAT1, ACBD3, ACBD5, ACIN1, ACLY, ACO1, ACOT1, ACSL3, ACTB, ACTG1, ACTL6A, ACTN1, ACTN4, ACTR10, ACTR1A, ACTR1B, ACTR2, ACTR3, ADAM17, ADAM9, ADAR, ADD1, ADD2, ADGRG1, ADGRG6, ADGRL2, ADH6, ADNP, ADRM1, AFAP1, AFDN, AFTPH, AGFG1, AGO2, AGPS, AGR2, AHCTF1, AHCY, AHCYL1, AHNAK, AHNAK2, AHR, AHSA1, AIFM1, AIFM2, AIMP1, AIMP2, AKAP1, AKAP10, AKAP11, AKAP12, AKAP13, AKAP8L, AKAP9, AKR1B1, AKR1B10, AKR1C2, AKR1C3, AKT2, AKTIP, ALDH16A1, ALDH18A1, ALDH1A1, ALDH1B1, ALDH2, ALDH3A1, ALDH3A2, ALDH3B1, ALG1, ALG2, ALMS1, ALS2, AMFR, AMIGO2, AMOTL1, ANAPC1, ANGEL1, ANK3, ANKHD1, ANKLE2, ANKRD17, ANKRD27, ANKRD28, ANKRD40, ANKRD52, ANKS6, ANLN, ANO6, ANTXR1, ANXA1, ANXA2, AP1G1, AP1M1, AP2A1, AP2A2, AP2B1, AP2M1, AP2S1, AP3B1, AP3D1, AP3M1, AP3S1, AP3S2, AP4B1, AP4E1, AP4M1, APBB1, APBB2, APC, APLP2, APOBEC3C, APP, APPL1, APPL2, APRT, ARAF, ARCN1, ARF1, ARF4, ARF6, ARFGAP1, ARFGAP2, ARFGEF1, ARFGEF2, ARFIP1, ARHGAP1, ARHGAP12, ARHGAP21, ARHGAP23, ARHGAP29, ARHGAP31, ARHGAP35, ARHGAP39, ARHGEF1, ARHGEF10, ARHGEF18, ARHGEF28, ARHGEF7, ARID1A, ARID2, ARL1, ARL15, ARL2, ARL6IP5, ARL8A, ARMCX3, ARPC1A, ARPC1B, ARPC2, ARPC3, ARPC4, ARPC5, ARPC5L, ASAP1, ASCC1, ASCC2, ASCC3, ASPH, ASPSCR1, ATAD1, ATG2B, ATL1, ATL3, ATP13A1, ATP1A1, ATP1B1, ATP2A2, ATP2B1, ATP5F1A, ATP5F1B, ATP5F1C, ATP5MG, ATP6AP1, ATP6AP2, ATP6V0A1, ATP6V0A2, ATP6V0C, ATP6V1H, ATP7A, ATP9A, ATXN2L, AUP1, AURKB, AXL, AZI2, B2M, B9D2, BABAM2, BACC1, BAG2, BAG3, BAG6, BAIAP2, BANF1, BAZ1A, BBC3, BCAP31, BCAR1, BCAR3, BCAS1, BCAS2, BCAS3, BCLAF1, BEGAIN, BET1, BET1L, BICD2, BIRC6, BLM, BLOC1S1, BLOC1S2, BLTP1, BLTP2, BLTP3A, BLTP3B, BLVRA, BLVRB, BMPR2, BNIP1, BNIP3, BOD1L1, BORCS5, BORCS7, BRCA1, BRCA2, BRCC3, BRD4, BRIP1, BRIX1, BRK1, BSCL2, BTBD9, BUB3, BUD13, C1QBP, C1orf116, C1orf198, C2CD2, C2CD5, C9orf72, CA12, CACTIN, CACYBP, CAD, CALD1, CALM3, CAMK2D, CAMSAP1, CAMSAP2, CAND1, CANX, CAP1, CAPZA1, CAPZA2, CAPZB, CARMIL1, CASKIN2, CAST, CAT, CAV1, CAV2, CAVIN1, CBLB, CBR1, CBX3, CC2D1A, CC2D1B, CCAR1, CCAR2, CCDC102A, CCDC178, CCDC186, CCDC22, CCDC28A, CCDC47, CCDC6, CCDC88A, CCNB1, CCNT1, CCT2, CCT3, CCT4, CCT5, CCT6A, CCT7, CCT8, CCZ1, CD109, CD151, CD2AP, CD2BP2, CD44, CD47, CD59, CD99, CDC16, CDC20, CDC27, CDC42BPB, CDC42EP1, CDC42EP4, CDC5L, CDCA2, CDCA3, CDH19, CDH2, CDIPT, CDK1, CDK11B, CDK12, CDK13, CDKAL1, CDKN2AIP, CDR2L, CDS2, CDV3, CEBPZ, CELF1, CEMIP2, CEP152, CEP170, CEP350, CEP85, CEPT1, CFL1, CFL2, CHAMP1, CHCHD2, CHD4, CHD8, CHERP, CHML, CHMP2B, CHMP4B, CHORDC1, CHP1, CHUK, CIAPIN1, CIP2A, CISD1, CISD2, CISD3, CKAP4, CLASP2, CLCC1, CLDND1, CLEC16A, CLIC1, CLINT1, CLIP1, CLMN, CLP1, CLPTM1, CLPX, CLTB, CLTC, CLTCL1, CLU, CMIP, CMTR1, CNDP2, CNIH4, CNN3, CNNM3, CNOT1, CNOT10, CNOT11, CNOT12, CNOT2, CNOT3, CNOT8, CNOT9, CNP, CNTN1, COG1, COG4, COL18A1, COL4A2, COMMD10, COPA, COPB1, COPE, COPG1, COPG2, COPS4, COPZ1, COQ5, CORO1B, CORO1C, CORO7, COXFA4, COXFA4L3, CPD, CPLX2, CPNE8, CPSF1, CPSF2, CPSF6, CPSF7, CPT1A, CRCP, CRIP2, CROCC, CRYBG3, CSDE1, CSK, CSNK1A1, CSNK1D, CSNK2A1, CSNK2B, CSRP1, CSTF2, CSTPP1, CTDSP2, CTNNA1, CTNNB1, CTNND1, CTPS1, CTR9, CTSC, CTTN, CUL3, CUX1, CXADR, CYB5A, CYB5R1, CYB5R3, CYBA, CYFIP1, CYLD, CYP2S1, CYP51A1, DAG1, DAPK1, DAPK3, DARS1, DARS2, DBN1, DBNL, DCAF13, DCAF7, DCAKD, DCBLD2, DCLRE1A, DCTN1, DCTN2, DCTN3, DCTN4, DCTN5, DCUN1D3, DDOST, DDRGK1, DDX1, DDX17, DDX18, DDX19A, DDX20, DDX21, DDX23, DDX24, DDX27, DDX31, DDX39A, DDX3X, DDX42, DDX46, DDX47, DDX50, DDX51, DDX52, DDX54, DDX56, DDX6, DDX60L, DECR2, DENND2B, DENND4A, DENND4C, DENND5B, DENND6A, DEPDC7, DERL1, DERL2, DHCR7, DHFR, DHRS3, DHRS7, DHRS7B, DHX15, DHX29, DHX30, DHX35, DHX36, DHX37, DHX38, DHX9, DIAPH1, DIAPH2, DIAPH3, DIDO1, DIMT1, DKC1, DLAT, DLG1, DLG5, DMAP1, DMTN, DNAAF5, DNAJA1, DNAJA2, DNAJA3, DNAJB6, DNAJC1, DNAJC10, DNAJC13, DNM1, DNM1L, DNMBP, DNMT1, DOCK1, DOCK10, DOCK5, DOCK6, DOCK7, DOCK9, DOLPP1, DPF2, DPM1, DPY19L1, DPY30, DPYSL2, DPYSL3, DRG1, DRG2, DSC2, DSG2, DST, DSTN, DTX2, DTX3L, DVL2, DVL3, DYNC1H1, DYNC1LI1, DYNLL1, DYNLL2, DYNLT1, EBNA1BP2, EBP, ECE1, ECHDC1, ECPAS, ECT2, EDC3, EDC4, EEA1, EEF1A1, EEF1B2, EEF1D, EEF1E1, EEF1G, EEF2, EFHD2, EFNB1, EFR3A, EFR3B, EFTUD2, EGFR, EHBP1, EHBP1L1, EHD1, EHD2, EHD4, EHMT1, EI24, EIF2A, EIF2AK2, EIF2AK3, EIF2AK4, EIF2S1, EIF2S2, EIF2S3, EIF3A, EIF3B, EIF3C, EIF3E, EIF3F, EIF3H, EIF3I, EIF3L, EIF3M, EIF4A1, EIF4B, EIF4E, EIF4E2, EIF4G1, EIF4G2, EIF4H, EIF5, EIF5A, EIF5B, ELAVL1, ELFN2, ELMO2, ELOB, ELOC, ELOVL1, ELOVL5, ELP1, ELP3, ELP4, ELP5, ELP6, EMC1, EMC2, EMC7, EMC8, EMD, EML4, ENO1, EP400, EPB41, EPB41L1, EPB41L2, EPB41L4B, EPB41L5, EPHA2, EPHX1, EPN2, EPRS1, EPS15, EPS15L1, EPS8, EPS8L2, ERBB2, ERBIN, ERC1, ERCC5, ERCC6L, ERGIC2, ERH, ERICH1, ERLIN1, ERLIN2, ESAM, ESYT1, ESYT2, ETF1, EVI5, EVPL, EXD2, EXOC1, EXOC2, EXOC3, EXOC4, EXOC5, EXOC6, EXOC6B, EXOC7, EXOSC10, EXOSC3, EXOSC4, EXOSC8, EXOSC9, EZR, F11R, FA2H, FADS1, FADS2, FAF2, FAM114A1, FAM120A, FAM135A, FAM171A1, FAM91A1, FANCD2, FANCI, FARSA, FASN, FASTKD2, FASTKD5, FAT1, FAT4, FBL, FBLL1, FBXO30, FBXW11, FERMT1, FERMT2, FGD6, FHIP2A, FHOD1, FIP1L1, FITM2, FKBP15, FKBP8, FLII, FLNA, FLNB, FLOT2, FLRT2, FLRT3, FLVCR1, FMNL1, FMNL2, FNBP1L, FNDC3A, FNDC3B, FOSL1, FOSL2, FOXK1, FOXRED1, FRMD6, FRYL, FTSJ3, FUNDC2, FURIN, FXR1, FYCO1, FZD6, G3BP1, G6PD, GABRA5, GABRB3, GAK, GALK1, GALNT1, GANAB, GAPVD1, GAR1, GARS1, GART, GATAD2B, GBE1, GBF1, GCC1, GCC2, GCDH, GCLM, GCN1, GEMIN4, GEMIN5, GFOD1, GFOD2, GFPT1, GFPT2, GGA2, GGCX, GIGYF2, GIT1, GJA1, GLB1, GLG1, GLUD1, GNA13, GNAI1, GNAI3, GNAS, GNB1, GNB2, GNG12, GNL2, GNS, GOLGA2, GOLGA3, GOLGA4, GOLGA5, GOLGB1, GOPC, GORAB, GORASP2, GOSR1, GPAA1, GPAT3, GPAT4, GPATCH1, GPATCH4, GPC1, GPC6, GPHN, GPHRB, GPI, GPRC5A, GPRC5B, GPRC5C, GPRIN1, GPRIN2, GPRIN3, GPS2, GRAMD1A, GRAMD1B, GRAMD2B, GRIPAP1, GSK3B, GSPT1, GSPT2, GSTK1, GSTP1, GTF2H3, GTF2H4, GTF2I, GTF3C1, GTF3C5, GTPBP4, GYG1, H1-0, H1-10, H1-2, H1-3, H1-4, H2AC6, H2AZ2, H2BC14, H2BC21, H3-7, H3C1, H4C1, HABP4, HACD2, HACD3, HACL2, HAUS1, HAUS2, HAUS3, HAUS4, HAUS5, HAUS6, HAUS8, HAVCR1, HCFC1, HDAC1, HDAC2, HDAC3, HDLBP, HEATR1, HEATR5A, HEATR5B, HECTD1, HEG1, HELLS, HERC6, HEXA, HGS, HKDC1, HLA-A, HLA-B, HLA-C, HM13, HMGCR, HMMR, HMOX2, HNRNPA0, HNRNPA1, HNRNPA2B1, HNRNPA3, HNRNPAB, HNRNPC, HNRNPF, HNRNPH1, HNRNPH2, HNRNPL, HNRNPR, HNRNPU, HNRNPUL1, HOOK3, HP1BP3, HPS4, HPS5, HSBP1, HSD17B10, HSD17B11, HSD17B12, HSD17B7, HSDL2, HSP90AA1, HSP90AB1, HSPA12A, HSPA1B, HSPA1L, HSPA2, HSPA4, HSPA5, HSPA6, HSPA8, HSPA9, HSPB1, HSPH1, HTT, HUWE1, IARS1, IARS2, ICMT, IDE, IDH1, IDH3B, IDH3G, IFI16, IFNGR1, IFT20, IGBP1, IGF1R, IGF2BP1, IGF2BP3, IGF2R, IGSF3, IK, IKBKG, IL6ST, ILF2, ILF3, ILK, IMMT, IMP4, IMPDH2, INAVA, INCENP, INF2, INPP4B, INPP5F, INPPL1, INTS7, IPO7, IQGAP1, IQGAP3, IRF2BP1, IST1, ITCH, ITGA2, ITGA3, ITGA5, ITGA6, ITGAV, ITGB1, ITGB4, ITGB5, ITGB6, ITPR1, ITPR3, ITPRID2, ITPRIP, ITSN1, ITSN2, JAG1, JAGN1, JAK1, JPT1, JPT2, JUNB, JUP, KALRN, KANK1, KANK2, KARS1, KAT5, KATNB1, KCTD10, KCTD3, KDM1A, KDM3B, KDSR, KHDRBS1, KIAA0930, KIAA1549, KIAA1671, KIDINS220, KIF11, KIF13A, KIF13B, KIF16B, KIF23, KIF4A, KIF5B, KIFBP, KIFC3, KIRREL1, KLC1, KLC2, KLHL9, KNOP1, KPLCE, KPNA1, KPNA2, KPNA6, KPNB1, KPRP, KRIT1, KTN1, L3MBTL2, LAMTOR1, LAMTOR2, LAMTOR3, LAMTOR5, LARP1, LARS1, LAS1L, LASP1, LBR, LCLAT1, LDHA, LDHB, LEMD3, LENG8, LGALS1, LGALS3, LGALS3BP, LGALS8, LGR4, LIMCH1, LIMD1, LIMS1, LIN7C, LLGL1, LMAN1, LMNA, LMNB1, LMO7, LMTK2, LNPEP, LNPK, LPCAT1, LPCAT3, LPCAT4, LPGAT1, LPP, LRBA, LRCH1, LRCH3, LRCH4, LRIG3, LRMDA, LRP1, LRP4, LRP5, LRP6, LRP8, LRPAP1, LRRC40, LRRC59, LRRC7, LRRC8A, LRRFIP1, LRRFIP2, LRSAM1, LRWD1, LSG1, LSR, LUZP1, LYN, LYPLA2, MACF1, MACO1, MACROH2A1, MACROH2A2, MADD, MAGED2, MAGT1, MAIP1, MAMLD1, MAP1B, MAP2K1, MAP2K2, MAP2K3, MAP3K11, MAP4, MAP4K3, MAP4K4, MAP7D1, MAPKAP1, MAPRE1, MARK2, MARS1, MARVELD2, MAT2A, MAVS, MB21D2, MBOAT7, MCAT, MCM3, MCM3AP, MCM4, MCM5, MCM6, MCM7, MCRIP1, MCTS1, MCU, MED1, MED12, MED23, MEF2D, MEGF9, MELK, MEPCE, MET, MFF, MFN2, MGA, MGST1, MIA2, MIB1, MICAL2, MICAL3, MICALL1, MICALL2, MID1, MIDEAS, MINK1, MISP, MKI67, MKLN1, MKS1, MLH1, MLKL, MLPH, MMGT1, MMS19, MON2, MOSPD2, MPDU1, MPDZ, MPRIP, MPZL1, MRC2, MRE11, MROH7, MRPL14, MRPL16, MRPL38, MRPL45, MRPS11, MRPS12, MRPS14, MRPS22, MRPS23, MRPS27, MRPS30, MRPS5, MRTO4, MSH3, MSH6, MT-ATP6, MT-CO2, MTA2, MTARC1, MTCL1, MTDH, MTFR1, MTFR1L, MTHFD1, MTHFD1L, MTMR1, MTMR9, MTOR, MTPAP, MTUS1, MUC5B, MVP, MYADM, MYBBP1A, MYCBP2, MYH10, MYH14, MYH9, MYL1, MYL12A, MYL6, MYL6B, MYO10, MYO18A, MYO19, MYO1B, MYO1C, MYO1D, MYO1E, MYO5A, MYO5B, MYO5C, MYO6, MYO9A, MYOF, MYRF, NAA25, NAB1, NAMPT, NAP1L4, NAT10, NAV1, NBAS, NBEA, NBEAL2, NBN, NCAPG, NCAPH, NCKAP1, NCLN, NCOA4, NCOA7, NCOR1, NCOR2, NDC1, NDUFA10, NDUFA12, NDUFA5, NDUFA6, NDUFA9, NDUFB5, NDUFS1, NDUFS2, NDUFS3, NDUFS4, NDUFS6, NDUFS7, NDUFS8, NDUFV1, NDUFV2, NECAP2, NECTIN2, NECTIN3, NEDD4, NEDD4L, NEDD8, NEDD9, NEK9, NEMP1, NEO1, NETO2, NF1, NF2, NHERF1, NHERF2, NHS, NHSL3, NIBAN2, NIP7, NIPSNAP1, NIPSNAP2, NLRP2, NMD3, NNMT, NOC2L, NOL10, NOL9, NONO, NOP14, NOP2, NOP56, NOP58, NOSIP, NOSTRIN, NOTCH2, NPC1, NPM1, NQO1, NR0B1, NR3C1, NRG1, NRP2, NSA2, NSF, NSFL1C, NSRP1, NSUN4, NT5E, NUCLEOLIN, NUDC, NUDT21, NUFIP2, NUMA1, NUMB, NUMBL, NUP107, NUP133, NUP153, NUP155, NUP160, NUP188, NUP205, NUP214, NUP35, NUP42, NUP50, NUP62, NUP85, NUP88, NUP98, NUS1, OCIAD1, OCLN, OCRL, ODR4, OGA, OGT, ORC3, ORMDL3, OSBP, OSBPL10, OSBPL11, OSBPL3, OSBPL8, OSBPL9, OSMR, OSTC, OXA1L, OXNAD1, OXSM, OXSR1, P4HB, PABPC1, PABPC4, PACSIN2, PACSIN3, PAF1, PAICS, PAK2, PAK4, PALLD, PALM2AKAP2, PALS1, PARD3, PARG, PARK7, PARL, PARP1, PARP16, PARP4, PARVA, PATJ, PATL1, PBK, PCBP1, PCBP2, PCBP3, PCDH9, PCDHA5, PCGF6, PCID2, PCK2, PCM1, PCNA, PCNP, PCNT, PCNX3, PDAP1, PDCD11, PDCD2L, PDCD5, PDCD6IP, PDE8A, PDIA6, PDLIM1, PDLIM5, PDLIM7, PDXDC1, PDZD11, PDZD8, PEAK1, PEAR1, PELO, PES1, PEX1, PEX11B, PEX13, PEX14, PEX5, PEX6, PFDN2, PFDN5, PFDN6, PFKL, PFKM, PFKP, PFN1, PGAM5, PGD, PGK1, PGM2L1, PHACTR4, PHAF1, PHB1, PHETA1, PHF12, PHKB, PHLDA1, PHLDA2, PHLDB1, PHLDB2, PI4KA, PI4KB, PIGB, PIGK, PIGU, PIK3C2A, PIK3C3, PIK3R4, PIKFYVE, PINX1, PIP5K1A, PITPNM1, PKM, PKMYT1, PKN1, PKN2, PKP2, PKP3, PKP4, PLCH1, PLD1, PLEC, PLEKHA5, PLEKHA6, PLEKHA7, PLEKHG2, PLEKHG3, PLEKHO2, PLIN3, PLIN4, PLK1, PLOD1, PLOD2, PLOD3, PLS3, PLSCR1, PLSCR3, PLXNA1, PLXNB2, PML, PMS1, PNPLA6, PODXL, POF1B, POLD2, POLDIP2, POLG, POLR2A, POLR2L, POLR2M, POLRMT, PON2, POP1, POP4, POP5, POP7, POR, PPDPF, PPFIA1, PPFIBP1, PPHLN1, PPIA, PPIH, PPIL1, PPL, PPME1, PPP1CA, PPP1CB, PPP1CC, PPP1R10, PPP1R12A, PPP1R13L, PPP1R15B, PPP1R18, PPP1R21, PPP1R37, PPP1R9A, PPP1R9B, PPP2R1A, PPP2R5B, PPP4R3A, PPP6C, PPP6R3, PRAG1, PRDM11, PRDX1, PRDX3, PRDX4, PRDX5, PRDX6, PRICKLE2, PRKAA1, PRKACB, PRKAG1, PRKAG2, PRKAR2A, PRKDC, PRMT1, PRMT5, PRORP, PRPF18, PRPF19, PRPF3, PRPF39, PRPF4, PRPF40A, PRPF6, PRPF8, PRPS2, PRPSAP1, PRR11, PRR14L, PRRC1, PRRC2A, PRRC2B, PRRC2C, PSD3, PSMA4, PSMB5, PSMB6, PSMC1, PSMC2, PSMC3, PSMC4, PSMC5, PSMC6, PSMD1, PSMD11, PSMD14, PSMD2, PSMD3, PSMD4, PSMD5, PSMD6, PSMD7, PSMD9, PSME3, PSME3IP1, PTBP1, PTBP3, PTCD3, PTDSS1, PTGR1, PTGR3, PTK2, PTMS, PTPMT1, PTPN1, PTPN12, PTPN13, PTPN14, PTPN23, PTPRB, PTPRJ, PTPRM, PUF60, PURA, PXN, PYCR2, PYCR3, PYGB, PYGL, QARS1, RAB11FIP1, RAB11FIP2, RAB11FIP3, RAB11FIP4, RAB11FIP5, RAB12, RAB14, RAB18, RAB1A, RAB21, RAB27A, RAB27B, RAB32, RAB34, RAB35, RAB3A, RAB3B, RAB3GAP1, RAB3GAP2, RAB3IL1, RAB3IP, RAB5A, RAB5C, RAB6A, RAB7A, RAB8A, RABEP1, RABGAP1, RABGAP1L, RABGEF1, RABL3, RABL6, RACGAP1, RACK1, RAD50, RAD51C, RAE1, RAF1, RAI1, RAI14, RALBP1, RALGAPA1, RALGAPA2, RALGAPB, RALY, RAN, RANBP1, RANBP2, RANBP6, RANGAP1, RAP2B, RAP2C, RAPGEF6, RARS1, RASA2, RASA3, RASAL2, RASEF, RASSF10, RASSF7, RBBP4, RBBP5, RBBP7, RBM15, RBM17, RBM25, RBM28, RBM34, RBMS2, RBMX, RBSN, RDH11, REEP4, REEP5, RELCH, RELL1, REPS1, RER1, RETSAT, RFC1, RFC2, RFC5, RFFL, RFT1, RGPD3, RHBDD2, RHBDD3, RHBDF2, RHEB, RHOA, RHOC, RHOF, RHOG, RHOT1, RHOT2, RHPN1, RHPN2, RIC1, RICTOR, RIF1, RING1, RINT1, RIPK2, RMDN2, RNF121, RNF213, RNF41, RNPS1, ROBO1, ROCK2, ROR1, RP9, RPA1, RPA2, RPA3, RPAP3, RPGRIP1L, RPL10, RPL10A, RPL11, RPL12, RPL13, RPL13A, RPL14, RPL15, RPL17, RPL18, RPL18A, RPL21, RPL22, RPL24, RPL26, RPL27, RPL27A, RPL28, RPL3, RPL30, RPL31, RPL32, RPL34, RPL35A, RPL36A, RPL37A, RPL4, RPL5, RPL6, RPL7, RPL7A, RPL7L1, RPL8, RPL9, RPLP0, RPLP1, RPLP2, RPN1, RPN2, RPP30, RPP38, RPRD2, RPS11, RPS12, RPS13, RPS14, RPS15A, RPS16, RPS19, RPS2, RPS20, RPS23, RPS24, RPS26, RPS27, RPS27A, RPS27L, RPS28, RPS3, RPS3A, RPS4X, RPS5, RPS6, RPS6KA1, RPS6KA3, RPS6KC1, RPS7, RPS8, RPS9, RPTOR, RPUSD3, RRAGA, RRAGC, RRAS, RRBP1, RRP12, RRP1B, RRP7A, RRP8, RSL1D1, RSU1, RTCB, RTN1, RTN3, RTN4, RTRAF, RUFY1, RUFY2, RUSC2, RUVBL1, RUVBL2, RXRA, S100A10, S100A4, S100A6, S1PR3, SACK1B, SACK1G, SACK1H, SAFB, SAFB2, SAMM50, SAP30BP, SARAF, SART1, SART3, SBNO1, SCAMP1, SCAMP2, SCAMP3, SCCPDH, SCD, SCFD1, SCFD2, SCHIP1, SCOC, SCRIB, SCYL1, SCYL2, SCYL3, SDC1, SDCBP, SEC11A, SEC13, SEC16A, SEC22B, SEC23A, SEC23B, SEC23IP, SEC24A, SEC24B, SEC24C, SEC24D, SEC31A, SEC61A1, SEC62, SEC63, SELENOI, SEMA4C, SENP3, SEPTIN10, SEPTIN11, SEPTIN2, SEPTIN6, SEPTIN7, SEPTIN8, SEPTIN9, SERPINB12, SERPINE1, SERPINE2, SF3A3, SF3B1, SF3B2, SF3B3, SF3B4, SF3B5, SF3B6, SFT2D3, SFXN1, SFXN3, SFXN4, SH2D4A, SH3BP4, SH3BP5, SH3BP5L, SH3KBP1, SH3PXD2B, SHANK2, SHB, SHC1, SHKBP1, SHMT1, SHPRH, SHTN1, SIPA1L3, SKP1, SLAIN2, SLC12A2, SLC12A4, SLC12A7, SLC16A1, SLC19A1, SLC1A5, SLC20A2, SLC22A3, SLC25A10, SLC25A13, SLC25A19, SLC25A22, SLC25A3, SLC25A4, SLC25A46, SLC26A2, SLC27A4, SLC2A1, SLC30A1, SLC30A5, SLC30A6, SLC30A7, SLC33A2, SLC35A2, SLC35B2, SLC35B3, SLC35E1, SLC35F2, SLC38A2, SLC39A10, SLC39A11, SLC39A14, SLC39A6, SLC3A2, SLC4A2, SLC4A4, SLC4A7, SLC6A6, SLC75A1, SLC7A11, SLC7A5, SLK, SLTM, SMARCA1, SMARCA2, SMARCA5, SMARCB1, SMARCC1, SMARCC2, SMARCD1, SMARCD2, SMARCD3, SMARCE1, SMC2, SMC3, SMC4, SMCR8, SMG8, SMN1, SMPD4, SMTN, SMURF1, SNAP23, SNAP29, SNAP47, SNAPIN, SNCA, SND1, SNF8, SNRNP200, SNRNP70, SNRPB, SNRPD1, SNRPD2, SNRPD3, SNRPE, SNTB2, SNU13, SNW1, SNX1, SNX13, SNX14, SNX17, SNX19, SNX2, SNX3, SNX5, SNX6, SNX7, SNX9, SOAT1, SON, SPAG1, SPAG5, SPAG9, SPART, SPATA2, SPATS2L, SPCS2, SPDL1, SPECC1, SPECC1L, SPG7, SPINT2, SPIRE2, SPNS1, SPTAN1, SPTBN1, SPTLC1, SPTLC2, SQOR, SQSTM1, SREBF1, SREBF2, SRP54, SRP68, SRP9, SRPRA, SRPRB, SRRM2, SRSF1, SRSF3, SRSF6, SRSF7, SRSF9, SSBP1, SSR1, SSR4, SSRP1, ST7, STAMBP, STARD3, STAT1, STAT3, STAU1, STAU2, STBD1, STEAP3, STEEP1, STIM1, STIM2, STK10, STK3, STOM, STRA6, STRAP, STRBP, STRN4, STT3B, STX10, STX17, STX18, STX4, STX5, STX6, STX8, STXBP3, STXBP4, STXBP5, SUGP2, SUMO1, SUN1, SUN2, SURF4, SURF6, SVIL, SWAP70, SYAP1, SYMPK, SYNCRIP, SYNE1, SYNJ2, SYNM, SYNPO, SYNRG, SYTL2, SYTL4, TACC1, TACC2, TAF10, TAF15, TAF4, TAF6, TAF7, TAF9, TAGLN2, TAMM41, TANC1, TANC2, TANGO6, TANK, TAPT1, TARS1, TASOR, TASOR2, TBC1D1, TBC1D10B, TBC1D12, TBC1D14, TBC1D15, TBC1D2, TBC1D23, TBC1D2B, TBC1D4, TBC1D5, TBC1D8, TBCB, TBK1, TBL1XR1, TBL2, TBL3, TCF12, TCHP, TCOF1, TCP1, TDP2, TDRKH, TECR, TENM3, TEX10, TEX2, TEX264, TFB2M, TFG, TFRC, TGFB1I1, TGM2, THBD, THEM6, THRAP3, THUMPD3, TIMM21, TIMM23, TIMM50, TJP1, TJP2, TK1, TKT, TLN1, TM9SF1, TM9SF3, TMC7, TMCC1, TMED10, TMED8, TMED9, TMEM102, TMEM106B, TMEM109, TMEM115, TMEM126A, TMEM131, TMEM132A, TMEM165, TMEM201, TMEM209, TMEM214, TMEM263, TMEM33, TMEM43, TMEM92, TMEM97, TMF1, TMOD3, TMPO, TMSB10, TMT1B, TNFAIP1, TNFAIP2, TNK1, TNPO1, TNS3, TNS4, TOMM20, TOMM22, TOMM40, TOMM70, TOP1, TOR1A, TOR1AIP1, TOR1AIP2, TOR4A, TP53BP1, TP53BP2, TP53I11, TPD52, TPD52L2, TPI1, TPM1, TPM2, TPM3, TPM4, TPR, TPX2, TRA2A, TRA2B, TRAM1, TRANK1, TRAP1, TRIM16, TRIM24, TRIM25, TRIM28, TRIM33, TRIM47, TRIM9, TRIO, TRIOBP, TRIP10, TRIP11, TRIP12, TRIP13, TRIP4, TRIP6, TRMT10C, TRNT1, TRPM4, TRPM7, TSC1, TSC2, TSFM, TSG101, TSPAN15, TSPO, TSPYL2, TSTD2, TTC17, TTF2, TTK, TUBA1A, TUBA1C, TUBA4A, TUBB, TUBB3, TUBB4B, TUBB6, TUBB8, TUBG1, TUBGCP3, TUFM, TUT7, TWF1, TWF2, TXN, TYW1, U2AF2, U2SURP, UACA, UBAC2, UBAP1, UBAP2, UBAP2L, UBE2D2, UBE2G2, UBE2I, UBE2M, UBE2O, UBE4A, UBR4, UBR5, UBXN1, UBXN4, UCHL1, UEVLD, UFL1, UGDH, UIMC1, UNC45A, UNC5D, UPF1, UPF2, UQCRC2, UQCRFS1, UQCRQ, URB2, USE1, USO1, USP10, USP15, USP32, USP33, USP7, USP9X, UTP14A, UTP20, UTP6, UTRN, UTS2, VAC14, VAMP3, VAMP8, VANGL1, VAPA, VAPB, VARS1, VASP, VAT1, VCP, VCPIP1, VDAC1, VDAC2, VDAC3, VEZT, VIM, VIPAS39, VKORC1, VKORC1L1, VMA21, VMA22, VMP1, VPS13A, VPS13B, VPS13C, VPS16, VPS18, VPS26A, VPS28, VPS33A, VPS33B, VPS35L, VPS37A, VPS41, VPS45, VPS50, VPS51, VPS52, VPS53, VPS8, VRK2, VTI1B, WARS1, WASF2, WASHC2A, WASHC2C, WASHC3, WASHC4, WASHC5, WASL, WDCP, WDFY3, WDHD1, WDR1, WDR11, WDR13, WDR36, WDR41, WDR44, WDR45, WDR48, WDR5, WDR70, WDR75, WDR81, WDR82, WDR83, WDR91, WFS1, WIPF1, WIPF2, WIPI2, WNK1, WRNIP1, WWP1, WWP2, WWTR1, XAB2, XIAP, XPO1, XPO4, XPR1, XRCC5, XRCC6, XRN1, XRN2, YAP1, YARS2, YBX1, YES1, YIF1B, YIPF3, YIPF5, YKT6, YLPM1, YWHAE, YWHAG, YWHAH, YWHAQ, YWHAZ, ZC3H3, ZCCHC3, ZCCHC8, ZDHHC13, ZDHHC24, ZDHHC3, ZDHHC5, ZFC3H1, ZFP91, ZFYVE1, ZFYVE16, ZFYVE27, ZFYVE9, ZNF148, ZNF185, ZNF207, ZNF281, ZNF609, ZNF638, ZNF648, ZNF687, ZW10, ZWINT, ZYX

Column: pbio.3002958.s011.xlsx-RAB-RAB_proteins_and_effectors_MoreAbInMockThanInInfluenza
Genes (25): GORAB, RAB12, RAB14, RAB18, RAB1A, RAB21, RAB27A, RAB27B, RAB32, RAB34, RAB35, RAB3A, RAB3B, RAB3GAP1, RAB3GAP2, RAB3IL1, RAB3IP, RAB5A, RAB5C, RAB6A, RAB7A, RAB8A, RABGAP1L, RABL3, RABL6

Column: pbio.3002958.s012.xlsx-without_enough_values-Gene_name
Genes (652): ABCC11, ACACB, ACAP1, ACYP1, ACYP2, ADAM19, AGA, AGFG2, AGL, AGMO, AGO1, AHR, AKAP10, AKAP11, AKTIP, ALPP, ALS2, AMBRA1, AMOTL1, ANGEL1, ANKIB1, ANKRD17, ANKRD22, ANKRD50, ANO8, AP3S2, AP4B1, AP4E1, AP4M1, APBB1, APBB2, APC, APOB, APOBEC3B, APOC3, APOL1, APOL6, ARFGAP3, ARFGEF2, ARHGAP23, ARHGAP31, ARHGAP39, ARHGAP42, ARHGEF25, ARHGEF28, ARHGEF40, ARL13B, ASAP1, ASAP2, ASMTL, ATF2, ATG2A, ATG2B, ATG4C, ATG7, ATP10A, ATP10D, ATP13A3, ATP9A, AZGP1, AZI2, BAMBI, BCAS1, BCAS3, BCR, BICD1, BIRC2, BKGD, BLTP1, BLTP3A, BLTP3B, BLZF1, BMP2K, BORCS7, BRCA1, BRI3, BRIP1, BST2, BTBD3, BTBD9, BTN3A3, C19orf25, C1R, C1S, C1orf198, C2CD2, C3, C5orf22, C9orf72, CACUL1, CALML5, CAMSAP2, CAMSAP3, CASP14, CBLB, CC2D1B, CC2D2A, CCDC102A, CCDC28A, CCDC62, CCDC9B, CD274, CD68, CDA, CDC37L1, CDCA3, CDK17, CDSN, CEACAM1, CEBPB, CENPH, CEP152, CEP55, CEP85, CEP97, CHM, CHML, CHPF2, CHUK, CKLF, CLDND1, CMPK2, CMTM7, CNKSR2, CNOT8, CNTNAP3, COG6, CPEB4, CREBBP, CREM, CRYBG3, CSNK1G2, CSNK1G3, CSTA, CSTPP1, CTDNEP1, CTDSP2, CTNNA2, CTU2, CWC25, CYLD, CYTH1, DAAM1, DDX19A, DDX60, DDX60L, DENND2B, DENND3, DENND4A, DENND5B, DENND6A, DEPDC1B, DEPDC7, DGLUCY, DIAPH3, DMXL1, DMXL2, DNAJB6, DOCK1, DOCK11, DOCK4, DOP1B, DSC1, DSC2, DSG1, DTWD1, DVL3, EDIL3, EFNB1, EFR3B, EIF2AK3, EIF4EBP1, ELFN2, ELMOD3, ELP4, ELP6, ENOSF1, EPB41L4B, EPC1, EPHB4, ERBB2, ERCC1, ERRFI1, EVC, EVC2, EVI5, F2RL1, FAM135A, FAM171A1, FAM193A, FAM76A, FARP1, FBRS, FBXL2, FBXO30, FBXO7, FBXW11, FGD6, FHL3, FKRP, FLCN, FLRT2, FLRT3, FMN2, FNBP1L, FNIP1, FOXJ3, FRMD5, FUNDC1, FYTTD1, GALK2, GBP1, GBP2, GBP4, GEN1, GFOD1, GFOD2, GGA2, GPRC5B, GPRIN1, GPRIN2, GRAMD2B, GRK3, H2AC14, H2AC6, H3-7, H3C1, H3C15, HAL, HAUS1, HAUS2, HAUS3, HAUS4, HAUS5, HCFC2, HDAC6, HEATR5B, HELZ2, HERC5, HLA-F, HMBOX1, HMMR, HPS3, HPS4, HPS5, HSPA1L, HTN1, HTT, ICA1, IDO1, IFI27, IFI44, IFIH1, IFIT1, IFIT2, IFIT3, IFITM3, IFNGR1, IFRD1, IFT20, IFT74, IGFBP1, IGFBP6, IL13RA1, IL4R, IL6ST, INAVA, INPP5B, INPP5F, IRAK1, IRF7, IRF9, ISG15, ISG20, ITGA1, ITPK1, ITSN1, JMJD1C, JTB, KANK1, KATNA1, KATNB1, KCTD10, KCTD9, KIAA0825, KIAA0930, KIAA1549, KIF13A, KIF14, KIF1C, KIF20B, KLHDC7A, KLHL9, KMT2D, KPLCE, KPRP, KRAS, KRIT1, KRT6B, KRTAP13-2, KSR1, L1CAM, LAMC2, LAMP3, LAPTM4A, LDAF1, LGALS7, LGALS9, LGR4, LMTK2, LORICRIN, LPAR1, LRCH1, LRCH3, LRIG3, LRMDA, LRP1, LRP10, LRP4, LRP5, LRP8, LRRC7, LRRC9, LRSAM1, LTAP1, LYSMD2, LYZ, MACF1, MACROH2A1, MACROH2A2, MADD, MALT1, MAMLD1, MANBAL, MAP2K4, MAP3K11, MAP4K3, MAPKAP1, MARVELD2, MASTL, MCAM, MCOLN1, MCTP1, MED26, MED30, MELK, MIB1, MIEN1, MKS1, MMAA, MROH7, MT1X, MTERF1, MTMR1, MTMR9, MX2, MYO1D, MYO5B, MYO6, MYO9A, N4BP1, NAB1, NAV1, NBEA, NBEAL1, NBEAL2, NBR1, NCOA3, NCOA4, NCOA7, NEDD9, NEO1, NES, NETO2, NFAT5, NIPAL4, NKIRAS2, NLRP2, NOTCH1, NOTCH2, NRBF2, NUS1, OAS1, OAS2, OASL, OGFOD3, OTULIN, PALM, PARP10, PARP16, PCDH7, PCDHA5, PCGF6, PCYOX1L, PDE3A, PEAK1, PEAR1, PHAF1, PHETA1, PHF14, PHF8, PI4K2B, PIEZO1, PIP, PKP1, PLA2G4C, PLD1, PLEKHB2, PLEKHG2, PLEKHH3, PLEKHM1, PLEKHO2, PLIN4, PLSCR3, PLXNA2, PMF1, PMS1, POLR2M, POMGNT1, PPDPF, PPL, PPP1R15B, PPP1R16A, PPP1R37, PPP2CB, PPP2R5B, PPTC7, PRDM11, PRDX2, PRICKLE2, PRKAB1, PRKACG, PRKD2, PRPF18, PRR12, PSD3, PSMB10, PTPN13, PTPN14, PTTG1IP, PUSL1, RAB11FIP2, RAB11FIP3, RAB31, RAB36, RAB3IL1, RAB3IP, RAB43, RABEP1, RABGAP1L, RABGEF1, RAD51C, RALGAPA1, RALGAPA2, RAPGEF6, RASA3, RASEF, RASSF10, RASSF4, RASSF7, RASSF8, RBMX2, RBSN, RELCH, RGPD5, RGPD8, RHBDD3, RHPN1, RIC1, RICTOR, RIGI, RIPK2, RNF149, RNF214, RNF41, RPGRIP1L, RPS6KA1, RPS6KC1, RRAD, RTN4RL2, RUBCN, RUNX3, RWDD1, RXRA, S100A7, S1PR3, SACK1B, SACK1G, SAMD9, SBF1, SCIN, SEMA4C, SENP1, SERPINB12, SERPINB4, SERPINE2, SETX, SH3BP5, SH3BP5L, SH3TC1, SHANK2, SINHCAF, SIPA1L1, SKA1, SKA3, SLC12A6, SLC16A3, SLC25A28, SLC25A30, SLC25A35, SLC26A6, SLC35B3, SLC39A14, SLC41A2, SLC46A1, SLC4A3, SLC4A4, SLCO3A1, SMAD5, SMARCD3, SMCR8, SMIM7, SNAP47, SNCA, SNF8, SNX13, SNX14, SNX19, SNX7, SP100, SP110, SPATA2, SPIRE2, SPRR1A, SPRR2A, SREBF1, SREBF2, SRGN, STAT2, STXBP5, SUN1, SZRD1, TAB2, TACC3, TAF7, TAF8, TANC1, TANGO6, TANK, TASOR2, TBC1D10A, TBC1D12, TBC1D14, TBC1D2B, TBCC, TCF12, TCHP, TCTN1, TDRP, TECPR2, TENM3, TEP1, TGM1, TGM3, TIMELESS, TMEM102, TMEM201, TMEM237, TMEM263, TMEM38B, TMEM51, TMEM92, TNFAIP1, TNFAIP3, TNK1, TNRC6A, TNRC6B, TNRC6C, TOP3B, TPCN1, TRAF1, TRAF3, TRANK1, TRAPPC14, TRAPPC2L, TRAPPC6B, TREX1, TRIM14, TRIM27, TRIM31, TRIM38, TRIM5, TRIM9, TRPM4, TRPM7, TSC1, TSC2, TSTD2, TTC28, TTC7A, TTF1, TTF2, TTK, TUBB2B, TUT7, TWNK, UAP1, UBAP1, UBE2D1, UBE2L6, UBE2Q1, UBR1, UNC119, UNC5D, USP1, USP12, USP18, USP42, USP46, UVRAG, VAMP4, VPS13B, VPS37A, VPS37B, VPS41, VPS8, WARS2, WASHC2A, WDCP, WDFY3, WDR20, WDR41, WDR45, WDR59, WDR7, WDR72, WDR91, WIPF1, WIPI2, WWP1, YEATS4, ZC3H8, ZCRB1, ZDHHC20, ZFYVE1, ZFYVE9, ZMYM4, ZNF350, ZNF618, ZNF648, ZNF761, ZNFX1

Column: pbio.3002958.s012.xlsx-PresInInfenza_AbsInMock-Gene_name
Genes (155): ACAD8, ACOT8, ADGRL2, ARB2A, ARG1, ARHGEF11, ARIH2, ATAD3B, ATG5, ATRIP, BEGAIN, BNIP3, BRCA2, BTAF1, C6orf47, CAMSAP1, CCDC186, CCN1, CD55, CFAP57, CHAF1B, CHD6, COX7A2, COX7C, CPM, CPNE8, CREB1, CROT, DAPK1, DHX35, DNASE2, DOCK6, DOLK, DUSP12, ERICH1, EZH1, FAM169A, FAM174A, FMNL2, FOSB, FOSL1, FRYL, GCC1, GPX1, GPX2, GTPBP3, GUF1, HUS1, ICAM1, IQGAP2, ISCA1, ISG20L2, KALRN, KATNAL2, KCTD3, KNL1, LACC1, LAMTOR4, LMF1, LPIN1, LRRC8D, MACO1, MAP4K5, MAP7D3, MBOAT2, MED6, MEGF9, MEST, MFSD8, MIOS, MMP24OS, MPLKIP, MTMR10, MYO9B, NINJ1, NIPBL, NME6, NRAS, NUDT2, PARD6B, PAXBP1, PCIF1, PCNX3, PDE8A, PEX1, PEX13, PEX3, PEX6, PHF23, PHLDB1, PIK3R1, PNISR, POLB, POLE4, POM121, PPP1R2B, PSMB9, PXMP4, PYGO2, RAB33B, RALBP1, RCE1, RNASEH2C, RNF114, RNGTT, RSAD2, RUSC2, SCHIP1, SEC22A, SH3D19, SHB, SIRT1, SIRT2, SLC23A2, SLC25A40, SLC2A6, SLC30A6, SLFN11, SMIM13, SNAP29, SPEN, SREK1IP1, ST7, STARD3, STX16, TADA3, TAOK2, TBC1D1, TBC1D20, TESC, THAP12, TMBIM1, TMCC1, TMEM259, TMEM62, TMLHE, TRAPPC10, TRAPPC11, TRAPPC2B, TRAPPC4, TRAPPC5, TRIM22, TRMU, TSLIG3C, TSPYL2, TSR3, UBE2E2, USP9Y, VLDLR, VPS13A, WAPL, WASHC2C, YAF2, ZBTB20, ZDHHC6

Column: pbio.3002958.s012.xlsx-PresInInfenza_AbsInMock-Gene_names
Genes (147): ACAD8, ACOT8, ADGRL2, ARB2A, ARG1, ARHGEF11, ARIH2, ATAD3B, ATG5, ATRIP, BEGAIN, BNIP3, BRCA2, BTAF1, C6orf47, CAMSAP1, CCDC186, CCN1, CD55, CFAP57, CHAF1B, CHD6, COX7A2, COX7C, CPM, CPNE8, CREB1, CROT, DAPK1, DHX35, DNASE2, DOCK6, DOLK, DUSP12, ERICH1, EZH1, FAM169A, FAM174A, FMNL2, FOSB, FOSL1, FRYL, GCC1, GPX1, GPX2, GTPBP3, GUF1, HUS1, ICAM1, IQGAP2, ISCA1, ISG20L2, KALRN, KATNAL2, KCTD3, KNL1, LACC1, LAMTOR4, LMF1, LRRC8D, MACO1, MAP4K5, MAP7D3, MBOAT2, MED6, MEGF9, MEST, MFSD8, MIOS, MPLKIP, MTMR10, MYO9B, NINJ1, NIPBL, NME6, NRAS, NUDT2, PARD6B, PAXBP1, PCIF1, PCNX3, PDE8A, PEX1, PEX13, PEX3, PEX6, PHF23, PHLDB1, PIK3R1, PNISR, POLB, POLE4, POM121, PSMB9, PXMP4, PYGO2, RALBP1, RCE1, RNASEH2C, RNF114, RNGTT, RSAD2, RUSC2, SEC22A, SH3D19, SHB, SIRT1, SIRT2, SLC23A2, SLC25A40, SLC2A6, SLC30A6, SMIM13, SNAP29, SPEN, SREK1IP1, ST7, STARD3, STX16, TADA3, TAOK2, TBC1D1, TBC1D20, TESC, THAP12, TMBIM1, TMCC1, TMEM259, TMEM62, TMLHE, TRAPPC10, TRAPPC11, TRAPPC4, TRAPPC5, TRIM22, TRMU, TSLIG3C, TSPYL2, TSR3, USP9Y, VLDLR, VPS13A, WAPL, WASHC2C, YAF2, ZBTB20, ZDHHC6
